Paper: PMC8208197
Source: Rummagene, which extracts columns of genes from supplementary tables. Genes are given as human symbols even where the study used another organism, and not in the table's order.

Column: JFMPC-10-1922.nxml--S_No
Caption: their correct responses, and the percentage of participants who responded correctly are shown in [**Table 2**]  Participants’ knowledge on laboratory diagnosis of COVID-19K1K2K3K4K5K6K7K8K9K10K11K12K13K14K15
Genes (9): KRT9, KRT3, KRT15, KRT10, KRT1, KRT4, KRT5, KRT14, KRT7
